Gene lists read by software from the paper's tables and supplementary files (Rummagene). Names were converted to human gene symbols, whatever the organism studied; row order is not kept.

Genes (99): HRAS BEX3 PIK3R2 MAGED1 ZNF274 CAMK2G AKT3 PRDM4 FOXO3 PLCG2 PIK3R1 MAPK14 RPS6KA6 BAX TP53 BAD RPS6KA5 SH2B1 MAPK8 GSK3B RPS6KA2 TRAF6 CDC42 CRK PLCG1 KIDINS220 SHC1 RHOA PDPK1 PTPN11 MAP3K1 RAF1 RPS6KA3 NTRK2 PSEN1 PIK3CB MAP3K5 ABL1 RIPK2 GAB1 CALM3 MAPK13 MAPKAPK2 NFKBIA MAPK1 NGF PIK3CA NFKBIB PRKCD SOS2 IKBKB CAMK4 MAP2K2 AKT1 CRKL PIK3R5 RAPGEF1 ARHGDIB PIK3CG SOS1 MAPK9 RAP1A GRB2 BRAF PIK3CD RAP1B MAPK3 TP73 PIK3R3 CALM1 NFKB1 PSEN2 MAP2K5 BDNF RELA NRAS SORT1 AKT2 IRAK1 BCL2 SH2B3 MAP3K3 KRAS FRS2 IRS1 IRAK3 ARHGDIA NTRK3 ATF4 MAP2K7 CALM2 RAC1 IRAK4 YWHAE IRAK2 JUN MAP2K1 MAPK7 CAMK2D
Column: 12864_2017_4027_MOESM2_ESM.xls-S19-Unnamed_7; 12864_2017_4027_MOESM2_ESM.xls-S19-Unnamed_8; 12864_2017_4027_MOESM2_ESM.xls-S21-Unnamed_3; 12864_2017_4027_MOESM2_ESM.xls-S21-Unnamed_4
Caption: values of 13 of 137 selected miRNAs differed significantly between the patient subgroups (Fig. **2**)  The 13-miRNA subset from K-means. Table S2. The 100 survival significant miRNAs and results of the DDSS-1D, DDSS-2D and SWVg analyses. TCGA dataset was analysed. The 10 survival significant miRNAs belonging to the 13 miRNA subset selected by K-means analysis are highlighted. Table S3. The 25-miR subset selected by DDSS-1D with ten-fold cross validation. Table S4. The frequency of miRs in DDSS-2D miR pairs. The miRNAs which was reported in 13 miRNAs selected by K-means analysis were highlighted in yellow cell. Table S5. 28 miRNAs which display the patterns with three groups in DDSS-1D. Table S6. Analysis of 19-miRNA prognostic signature. Significant clusters generated from DAVID functional annotation tools. Each DAVID annotation cluster represents one biological theme by grouping similar annotation terms according to the common genes shared by them. Table S7. Association analysis of clinical indicators with groups separated by 19 miRNAs from SWV based on DDSS-1D. Table S8. Seventeen survival-significant miRNAs in Shih et al signature [5]. Table S9. Wald P-values of 4 significant miRNA in TCGA dataset, supported by independent dataset [5]. Table S10. Three miRNA survival prediction signatures of HG-SOC. Table S11. Comparison of the 19-miRNA survival prediction signature with other miRNA-based survival prediction signatures of HG-SOC. Table S12. Concensus subset of survival significant miRNAs. Table S13. DDSS-1D-based selection of the 31 miRNAs and SWVg analysis. Table S14. Interactions between miRNAs and predicted direct target mRNAs found in 36 mRNA HG-EOC prognostic classifier. Table S15. Significant signaling pathways (by DIANA-mirPath v.2 software) targeting by the miRNA subsets belonging to five miRNA signatures. The common pathways shared by miRNA signatures from K-means, DDSS-D1, DDSS-D2 and SWVg analyses are marked in boldface. Table S16. Initial data lists for for miRPath-7.3 analysis, the number target genes and the target identification methods. Table S17. Common signaling pathways. Table S18. Neurotrophin signalling pathway: Updated lists of the miRNAs refereeing to the 19-miRNA (19_mir_N), 21-miRNA (21_mir_N) and 31miRNA (31_mir_N) prognostic signatures and their characteristics. Table S19. Neurotrophin signaling pathway data (miRNAs, mRNA). Table S20. Number of miRNAs interacting with a target mRNA associated with gene encoding neurophilin signaling pathway. Table S21. Tarbase Experimentally Supported Interactions for miRNAs. (XLS 400 kb)

Genes (56): ABL1 ARHGDIB CRK ARHGDIA SORT1 MAPKAPK2 FRS2 RELA HRAS TRAF6 FOXO3 IRAK2 MAPK3 MAPK9 RAC1 MAP2K1 PIK3CA BDNF KRAS JUN TP53 GAB1 SOS2 MAPK1 CALM3 RAP1B AKT2 MAP3K3 GSK3B PIK3R1 BAX RPS6KA3 NFKB1 NTRK3 CAMK4 MAP3K1 PRDM4 CALM1 RAP1A TP73 GRB2 MAP3K5 BCL2 IRAK1 MAPK13 RHOA YWHAE MAGED1 MAPK14 PRKCD NRAS PTPN11 PLCG1 IRS1 PDPK1 PSEN1
Column: 12864_2017_4027_MOESM2_ESM.xls-S20-Number_of_miRNAs_interacting_with_a_target_mRNA_associated_with_gene_encoding_nerurophiin_signalling_patheway

Paper: PMC5629558
